Source: Rummagene, which extracts columns of genes from supplementary tables. Genes are given as human symbols even where the study used another organism, and not in the table's order.

Genes (6): RBM15B, YTHDF3, YTHDC1, YTHDC2, YTHDF1, YTHDF2
Column: elife-85316-supp13.xlsx-Supplemental_File_10-Target_Transcript
Caption: 48 hr after the third transfection. DsiRNA sequences and oligos were provided by IDT (**Supplementary file 13**)  DsiRNA sequences

Paper: PMC10335830
